Paper: PMC3446387
Source: Rummagene, which extracts columns of genes from supplementary tables. Genes are given as human symbols even where the study used another organism, and not in the table's order.

Column: bcr3154.nxml--Gene_symbol
Caption: Amplification of the 19q1**2**  Genes mapping to the 19q12 region of amplificationUQCRFS1VSTM2BPOP4PLEKHF1C19ORF12CCNE1C19ORF2ZNF536TSHZ3
Genes (7): VSTM2B, UQCRFS1, POP4, ZNF536, PLEKHF1, TSHZ3, CCNE1
